Paper: PMC5703227
Source: Rummagene, which extracts columns of genes from supplementary tables. Genes are given as human symbols even where the study used another organism, and not in the table's order.

Column: v1.xml-Table_1-Gene
Genes (12): GNLY CXCL10 CCL1 IL22 IL10 IL17A NOS2 CCL8 CCL2 GZMB CCL4 CCL24

Column: v1.xml-Table_2-Gene
Genes (7): CXCL10 TNF NOS2 SOCS1 IL17A CCL2 GZMB

Column: v1.xml-Table_3-Pathway
Genes (12): TNF TYROBP INHBA ISG15 STXBP1 EDNRB HMOX1 CD36 ADM SCN2A CISH PTAFR

Column: v1.xml-Table_4-Gene
Genes (5): CCL2 NOS2 CXCL10 SOCS1 IL17A
